Paper: PMC5934898
Source: Rummagene, which extracts columns of genes from supplementary tables. Genes are given as human symbols even where the study used another organism, and not in the table's order.

Column: 12986_2018_270_MOESM1_ESM.docx-1-Nearest_gene; 12986_2018_270_MOESM1_ESM.docx-2-Nearest_gene
Caption: The general characteristics of the study populations are shown in Table **1**  Table S1. General characteristics of study subjects with and without IFG, Table S2. Associations of 11 SNPs with WHR and BMI in 2030 Chinese children, Table S3 Sex-dependent association of 11 SNPs and GRS with IFG in 2030 Chinese children. (DOCX 25 kb)
Genes (8): ADAMTS9 GRB14 HOXC13 LY86 LYPLAL1 NFE2L3 RSPO3 VEGFA
